Source: Rummagene, which extracts columns of genes from supplementary tables. Genes are given as human symbols even where the study used another organism, and not in the table's order.

Genes (31): AKT1 BCL2L1 CASP1 CSNK2A2 CTNNB1 CXCL10 CXCL12 EGFR ERN1 FLNA GJA1 HIF1A IFNAR1 IFNGR1 IKBKB IKBKE ITK JAK2 JUN KDR MAP3K1 NFKB2 PRKCA PTGS2 SRC TLR2 TLR7 TLR9 TNF VEGFA ZAP70
Column: 12911_2020_1373_MOESM1_ESM.docx-0-Gene_Symbol
Caption: 220 drugs were identified to inhibit 97 target genes on the signaling network (with 7**1**)  Additional file 1. Table S1: Drugs inhibiting targets on the signaling network

Genes (22): CSNK2A1 EDNRA FOS ICAM1 IFNG IL1A IRAK4 ITGB2 LEF1 LTA LY96 MAP2K3 MAP3K11 MAP3K13 MAP4K4 MAPK11 MAPK13 MAPK14 MYC PDPK1 TLR4 TNFRSF1B
Column: 12911_2020_1373_MOESM1_ESM.docx-0-Gene_Symbol_1
Caption: 220 drugs were identified to inhibit 97 target genes on the signaling network (with 7**1**)  Additional file 1. Table S1: Drugs inhibiting targets on the signaling network

Genes (22): FYN GSK3B ITGAL ITGB3 MAP2K1 MAPK1 MTOR NCF1 NCF2 NFATC1 NFKBIA NOD2 NOX1 PAK1 PAK4 PIK3CA PKN1 POMC PRKCI PTK2 RAC2 VCAM1
Column: 12911_2020_1373_MOESM1_ESM.docx-0-Gene_Symbol_2
Caption: 220 drugs were identified to inhibit 97 target genes on the signaling network (with 7**1**)  Additional file 1. Table S1: Drugs inhibiting targets on the signaling network

Genes (22): BTK CHUK IL1B IL1R1 IL6 IL6R JAK1 NFKB1 RAC1 RELA RIPK1 RIPK2 ROCK1 RPS6KA4 SGK1 STAT5B SYK TAB1 TBK1 TEC TLR8 TNFRSF1A
Column: 12911_2020_1373_MOESM1_ESM.docx-0-Gene_Symbol_3
Caption: 220 drugs were identified to inhibit 97 target genes on the signaling network (with 7**1**)  Additional file 1. Table S1: Drugs inhibiting targets on the signaling network

Paper: PMC7789899
